Paper: PMC8059806 (part 48 of 52)
Gene lists read by software from the paper's tables and supplementary files (Rummagene). Names were converted to human gene symbols, whatever the organism studied; row order is not kept.

Column: pone.0249406.s001.xlsx-3141-Unnamed_2
Genes (1171): AATF, ABAT, ABCB8, ABCD1, ABCF2, ABCG1, ABCG4, ABHD8, ABR, ABTB1, ACAD8, ACADS, ACBD4, ACER1, ACO1, ACTN1, ACTR3B, ACVRL1, ADA2, ADAM19, ADAMTSL2, ADAT2, ADCY7, ADGRB1, ADGRB2, ADGRD1, ADGRL1, ADIPOR2, ADORA1, AFF1, AFG3L2, AFMID, AGK, AGPAT1, AGTRAP, AGXT, AIFM3, AK1, AKAP3, AKAP4, AKAP6, AKT1S1, ALDH3A1, ALDH3A2, ALDH4A1, ALOX12, ALPL, AMPD2, ANGEL1, ANKLE2, ANKRD10, ANKRD13A, ANKRD16, ANKRD40, ANKS1A, ANO10, ANP32A, ANXA2, AOC3, AP1B1, AP1M1, AP2A2, AP3S2, APBB1, APLNR, APOA2, APOLD1, AQP2, AQP4, AREL1, ARHGAP1, ARHGAP10, ARHGAP35, ARHGDIA, ARHGEF4, ARHGEF40, ARHGEF7, ARL10, ARL2, ARMC7, ARPP21, ASAP1, ASB5, ATE1, ATG13, ATG14, ATG4B, ATG7, ATG9A, ATN1, ATP13A2, ATP1B2, ATP2A3, ATP5F1B, ATP5F1D, ATP6V0C, ATXN7L3, AXIN1, AXIN2, B4GALNT4, B4GALT1, B4GALT4, B4GALT5, B4GALT6, BAIAP2L2, BAZ1B, BCL2L2, BCO1, BEND3, BET1, BFAR, BGN, BLK, BLVRA, BOK, BORCS8, BRF1, BTBD6, BZW2, C1QTNF1, C1QTNF12, C6orf89, C8G, CABIN1, CACNG1, CACNG3, CACNG6, CADM3, CALCOCO1, CALY, CAMK1G, CAMK2A, CAMK2D, CAMK2G, CAMK2N2, CAMKV, CAMSAP1, CAMSAP3, CARMIL3, CARNS1, CASKIN2, CASR, CASTOR1, CAV3, CAVIN1, CBLN1, CBX6, CBY2, CCDC116, CCDC120, CCDC183, CCDC27, CCDC28B, CCDC69, CCDC85B, CCDC85C, CCDC88C, CCL3, CCND1, CD177, CD47, CD72, CD99, CDC42BPB, CDC42EP2, CDC42EP4, CDC42EP5, CDC42SE1, CDH15, CDK10, CDK2AP1, CDK5, CDKN2B, CELF2, CELF3, CEP104, CERCAM, CHAC1, CHCHD6, CHD2, CHGA, CHMP1A, CHMP6, CHMP7, CHN1, CHPF, CHRM4, CHST1, CHST13, CIAPIN1, CIMAP1A, CINP, CITED4, CIZ1, CKM, CLCN7, CLDN12, CLDN15, CLDN3, CLDN4, CLEC11A, CLIC3, CLSTN3, CMTM3, CMTM4, CMTM7, CNBP, CNDP2, CNFN, CNGB1, CNKSR1, CNKSR3, CNNM2, CNNM3, CNOT3, COL26A1, COL2A1, COL5A1, COL5A3, COL6A3, COL7A1, COLGALT1, COLQ, COPS7B, CORO6, COTL1, COX19, COX6B2, CPEB3, CPLANE2, CPLX2, CRACR2B, CREB3L2, CREB3L3, CREBL2, CREG1, CRELD2, CRHR2, CRYBB3, CRYL1, CSDC2, CSNK1D, CSNK1G2, CSNK2A2, CSRP1, CST3, CTNNBIP1, CTNND1, CTNS, CTSD, CTSW, CTTN, CUEDC1, CUL4A, CYB561, CYB5R3, CYP4V2, CYTH4, DAP, DCAF15, DCAF7, DCP1A, DCTD, DDA1, DDIT4, DDR1, DDX31, DDX39B, DDX41, DENND1A, DES, DET1, DGKD, DHRS11, DHX32, DHX34, DHX8, DIS3L2, DKC1, DKK3, DLGAP3, DLL1, DLX3, DMRTA2, DMTN, DMWD, DNAJA1, DNAJA3, DNAJC16, DNAJC30, DNALI1, DNM2, DOCK2, DOK4, DPP9, DPYSL3, DPYSL5, DRG2, DTNA, DUSP22, DUSP3, DVL3, DYM, ECEL1, EDN1, EDN2, EEF1A2, EFCAB6, EFHD2, EFNB1, EFNB2, EGLN3, EGR4, EHD2, EHMT1, EIF2AK3, EIF3B, EIF4EBP1, EIF4EBP2, EIF5, EIF5A, ELANE, ELMO3, ELOVL4, EMC10, EME1, EMILIN1, EMILIN2, ENTPD8, EPHB2, EPHX1, EPN3, ESPN, ESS2, ETS2, EVA1B, EVL, EXTL1, EZH1, EZR, FADS2, FAM117A, FAM131A, FAM167B, FAM168B, FAM174B, FAM234A, FAM3A, FAM78A, FBH1, FBRS, FBXL14, FBXL16, FBXO10, FCN2, FDFT1, FEM1A, FEN1, FERMT1, FEZF2, FGF18, FGFR4, FHL3, FIS1, FIZ1, FKBP4, FLNB, FMNL1, FNBP1, FNDC5, FOSB, FOSL2, FOXC2, FOXJ1, FOXO4, FRMD6, FSCN1, FXYD6, FXYD7, FYN, FZD1, GAD1, GADD45G, GAL, GALNT15, GALNT16, GALNT17, GALNT18, GALNT2, GALNT9, GAS6, GATA2, GATA4, GBGT1, GFER, GGA3, GGT5, GHDC, GIGYF2, GIMAP7, GIPC1, GJB3, GJC3, GLG1, GLTP, GLUL, GMEB2, GMPR, GNA11, GNA15, GNAI2, GNAL, GNAO1, GNB1, GNG7, GOLGA7B, GOSR2, GPAT4, GPN2, GPR37L1, GPS1, GRAP, GRIN1, GRSF1, GSS, GTF2H5, GTF3C1, GTF3C5, GTPBP1, GYPC, GYS1, H1-0, H1-3, H1-4, H2AC25, H2AJ, H2AX, HABP2, HAND1, HAPLN2, HAPLN3, HDGFL1, HEBP1, HES5, HES6, HIF3A, HIGD2A, HINFP, HIP1R, HMGA1, HMOX2, HNF1B, HNRNPUL1, HOXA3, HPCA, HPCAL1, HPS1, HSPB6, HSPB8, HSPG2, HVCN1, ICAM5, ICE1, IDH2, IER3, IFITM2, IFITM3, IGF2, IGF2R, IKBKB, IL17D, IL17F, IL4R, ILF2, IMPA1, ING4, INSIG1, INTS3, INTS4, IPO9, ISL2, ISM1, ISOC2, ISY1, ITFG2, ITGB4, ITM2C, ITPKC, JAG1, JAM3, JARID2, JUN, JUNB, KAT5, KCNAB3, KCNC4, KCNMB1, KCNN4, KCTD10, KCTD11, KCTD17, KCTD5, KDM2A, KDM4B, KHK, KIF17, KLC2, KLF15, KLF6, KLHL18, KLHL25, KRT8, KRT81, KRT83, KRT85, KRT86, KRTAP11-1, KYAT1, L1CAM, LAD1, LAMB2, LAMB3, LAMP2, LARS2, LASP1, LAT, LBX1, LCK, LCORL, LDLR, LEMD2, LENG8, LETM1, LFNG, LHX2, LHX3, LHX5, LIF, LIMS2, LKAAEAR1, LLGL1, LMAN2L, LONP1, LPCAT3, LPO, LRATD1, LRATD2, LRBA, LRP5, LRPAP1, LRRC23, LRRC51, LRRC71, LRRFIP2, LSP1, LSS, LTBP3, LTBR, LY6G5B, LY6H, MAB21L4, MACROD1, MADD, MAFF, MAP2K4, MAP3K10, MAP3K11, MAP3K3, MAP3K4, MAP4K2, MAPK14, MAPK7, MAPK8, MAPK8IP3, MAPRE3, MARCHF2, MARCHF8, MARVELD1, MAT1A, MBOAT1, MCC, MCM5, MCOLN1, MDFI, MDGA1, MEF2A, MEIS1, MEIS3, MEN1, METAP1, MFAP4, MFGE8, MGAT5B, MGRN1, MICALL1, MIF, MIGA2, MINK1, MLIP, MLST8, MMP15, MMP17, MOB2, MOB3B, MOCS1, MOCS2, MOCS3, MOK, MPZ, MRAS, MRC2, MRFAP1, MRGPRF, MRPL12, MRPL37, MRPS12, MRPS2, MSI1, MSL1, MSX2, MTA1, MTCH2, MTHFR, MTMR3, MUC1, MUL1, MUS81, MVB12A, MYH14, MYMK, MYO10, MYO18A, MYO1D, MYOD1, NAA50, NAA60, NAB2, NACC1, NANOS3, NAT9, NAV1, NCDN, NCF1, NCF2, NCK2, NCKIPSD, NCOR2, NCS1, NDEL1, NDRG1, NDRG4, NDUFA3, NDUFS6, NECAB3, NEK6, NEURL4, NFATC1, NFIC, NFYC, NGF, NGFR, NHERF2, NHERF4, NKAIN1, NKAPL, NKX2-5, NLGN2, NLGN3, NME3, NPPC, NPTX2, NRAP, NRBP1, NRBP2, NRGN, NRM, NRSN2, NRTN, NRXN2, NSG2, NSUN4, NTNG2, NUDCD3, NUDT16L1, NUP210, NXN, OCRL, ORMDL2, OSBP2, OSBPL10, OSCP1, OSR1, OTUB1, OTULIN, OVOL1, P2RX3, P3H3, PACS1, PACSIN1, PACSIN2, PADI1, PANX2, PAOX, PAPOLG, PARP10, PATL1, PATZ1, PC, PCCB, PCDHGC3, PCGF2, PCIF1, PCSK2, PCSK7, PDE1B, PDGFA, PDGFB, PDHA1, PDIA3, PDK2, PDLIM7, PDXK, PEX10, PFKFB3, PGGHG, PGPEP1, PGS1, PHC2, PHF19, PHLDA1, PHLDB3, PHOSPHO1, PHYHIP, PIGN, PIGT, PIN1, PIP4P1, PIP5K1A, PKIG, PKN3, PKNOX1, PLBD2, PLCB3, PLCG1, PLCL2, PLEKHG3, PLEKHG5, PLEKHH1, PLEKHJ1, PLEKHO2, PLIN1, PLIN5, PLPP7, PLPPR2, PLVAP, PLXND1, PMM2, PMP22, PMPCA, PNKD, PNKP, PNPLA2, POFUT2, POLDIP2, POLL, POLR2J, POMK, POU6F2, PPAN, PPIL1, PPIL2, PPIL4, PPP1R12C, PPP1R13L, PPP1R16B, PPP1R3C, PPP2R2A, PPP2R5C, PPP5C, PPP6R1, PRELP, PRKCA, PRKCG, PRKCSH, PRMT2IP, PRMT8, PRR3, PRRT1, PSMD5, PTAFR, PTBP1, PTDSS1, PTMA, PTPA, PTPN5, PTPRU, PUDP, PYCR3, QSOX1, R3HDM4, RAB11B, RAB15, RAB22A, RAB35, RAB3A, RAB3D, RAB3IL1, RAB40C, RAB4B, RAB7A, RAB7B, RABL2B, RAC2, RAD1, RAD23A, RAD9A, RAD9B, RADIL, RALB, RALBP1, RALGAPB, RANBP3, RAP1GAP, RAP2A, RAPGEF2, RARA, RARG, RASA3, RASD1, RASD2, RASSF5, RAX2, RBFA, RBFOX3, RBM4, RBP4, RBP5, RBPMS2, RBX1, RCAN3, RCC2, RCN3, RCVRN, REEP6, REM2, REXO1, RFTN1, RFX1, RGP1, RHCG, RHOB, RHOBTB2, RHOC, RHOF, RIC8A, RNASEH1, RNF114, RNF145, RNF170, RNF19B, RNF220, RNF4, ROBO4, RPA1, RPH3A, RPRM, RPRML, RPS6KA2, RPS6KA4, RPUSD1, RTL8C, RUVBL2, RXRA, SAE1, SAG, SARM1, SASH3, SATB1, SBF1, SCAMP4, SCAMP5, SCLY, SCN1B, SCN2B, SCN4B, SCRIB, SCRN1, SCUBE1, SCYL3, SDC1, SDF4, SDHAF1, SEC13, SELENON, SELENOW, SEMA4F, SEPTIN6, SERPINA12, SERPINB2, SERPIND1, SERPINE1, SF1, SFN, SFRP1, SFRP2, SFXN1, SFXN2, SGSM1, SGSM3, SH2B2, SH3GL1, SH3GLB2, SHARPIN, SHF, SHKBP1, SIN3B, SIVA1, SKI, SLBP, SLC12A5, SLC16A13, SLC16A6, SLC1A1, SLC1A5, SLC20A2, SLC22A23, SLC22A7, SLC25A1, SLC25A13, SLC25A22, SLC2A10, SLC2A11, SLC2A4RG, SLC31A2, SLC35C1, SLC35E1, SLC38A10, SLC39A13, SLC39A4, SLC43A2, SLC44A2, SLC46A1, SLC47A2, SLC48A1, SLC68A1, SLC6A1, SLC6A11, SLC6A13, SLC75A1, SLC7A6OS, SLC9A9, SLCO2B1, SMAP2, SMG5, SMG6, SMIM1, SMPD1, SMPD4, SMTNL2, SNAI1, SNCB, SNORC, SNU13, SNX11, SNX19, SOBP, SOX10, SOX13, SP2, SPECC1L, SPEF1, SPI1, SPOCK2, SPSB3, SRF, SRRD, SSH3, SSNA1, STARD9, STAT3, STK11IP, STK25, STK39, STK4, STMN2, STPG1, STRADA, STX18, STX1A, STX1B, STX6, STXBP1, SULT4A1, SURF6, SUSD4, SVIL, SYNDIG1, SYNGAP1, SYNGR3, SYNJ1, SYT13, TAF4, TALDO1, TAPBP, TBC1D10C, TBC1D14, TBC1D17, TBC1D22A, TBC1D22B, TBC1D5, TBXA2R, TCF15, TCF20, TCF3, TCL1B, TCN2, TEAD3, TECPR2, TEKT5, TENT5B, TEX264, TFAP2A, TFDP1, TFEB, TGFB1I1, TH, THBD, THRA, THTPA, TIMP1, TINAGL1, TJAP1, TK1, TLNRD1, TM4SF5, TM9SF4, TMC8, TMCC2, TMEM120A, TMEM134, TMEM140, TMEM143, TMEM150B, TMEM163, TMEM181, TMEM184B, TMEM215, TMEM222, TMEM250, TMEM278, TMEM38A, TMEM59L, TMEM94, TMUB1, TNFAIP1, TNFRSF1B, TNFRSF25, TNK2, TNNI1, TNNT1, TNS2, TNXB, TOB2, TOLLIP, TOMM40, TP53I13, TPM3, TPSAB1, TRABD, TRAM2, TRAPPC12, TRAPPC9, TREM2, TRIB1, TRIM29, TRIM44, TRIM54, TRPV4, TRPV6, TSC22D1, TSC22D4, TSEN34, TSPAN11, TSPAN15, TSPAN4, TSPOAP1, TSPYL1, TTC1, TTC7B, TTLL11, TTLL12, TTYH2, TTYH3, TUBAL3, TUBGCP3, TUFT1, TULP3, TWIST2, UBAC2, UBE2L6, UBE2O, UBE3C, UCHL1, UGT1A1, ULK2, UNC93B1, UPK3B, UROC1, USF2, USP10, USP20, USP22, USP30, USP40, VAC14, VAMP1, VAMP8, VIPR1, VMP1, VPS26B, VPS26C, VPS35, VPS4A, VPS53, VSTM2L, VWA1, WDR1, WDR45B, WDR6, WDR90, WNT11, WT1, XPNPEP1, XPO4, XRCC3, YAP1, YBEY, YIPF2, YWHAE, YWHAH, ZAP70, ZAR1, ZC3H12A, ZC3H8, ZDHHC14, ZDHHC18, ZFAND3, ZFP36L1, ZFP64, ZGPAT, ZIC2, ZMAT5, ZMIZ2, ZMYND8, ZNF215, ZNF341, ZNF346, ZNF362, ZNF385A, ZNF526, ZNF527, ZNF532, ZNF541, ZNF576, ZNF653, ZNF704, ZNF740, ZNF771, ZNF777, ZWINT, ZXDC

Column: pone.0249406.s001.xlsx-3432b-Unnamed_2
Genes (1699): AAMP, ABAT, ABCC3, ABCC9, ABCD1, ABCG4, ABCG8, ABHD14B, ABHD16A, ABI1, ABR, ACAD10, ACADL, ACAT1, ACBD4, ACBD7, ACE2, ACOT7, ACP4, ACSS2, ACTB, ACVR2A, ADA2, ADAM23, ADAMTSL4, ADCK2, ADCY7, ADCYAP1, ADD2, ADGRF5, ADI1, ADIPOR1, ADORA1, ADORA2B, ADORA3, ADPGK, ADRA1A, AFAP1L1, AFAP1L2, AFDN, AFG1L, AGER, AHCYL2, AHSA1, AHSG, AIG1, AK3, AK9, AKAP4, AKAP6, AKAP8, AKIRIN1, AKIRIN2, ALDH3A2, ALDOB, ALG3, ALOX12, AMD1, AMIGO1, ANAPC13, ANGEL2, ANGPT2, ANGPTL2, ANGPTL4, ANK3, ANKH, ANKIB1, ANKRD1, ANKRD17, ANKRD26, ANKRD42, ANKRD52, ANKRD6, ANKRD65, ANP32A, ANXA13, ANXA8, AP1M1, AP1S3, AP3M1, AP3S2, AP5M1, APBA3, APC, APLF, APOA4, APOBR, APOC2, APOLD1, APOM, APP, AQP4, AQP5, AREG, ARF1, ARFGAP2, ARFRP1, ARG1, ARHGAP18, ARHGAP25, ARHGAP30, ARHGEF3, ARHGEF5, ARL6IP4, ARL8B, ARLN, ARMC7, ARMH3, ARPC2, ARPC5L, ARSB, ASAP1, ASB15, ASB16, ASB8, ASCC2, ASF1B, ASH1L, ASIC1, ASS1, ATAD1, ATAT1, ATG14, ATN1, ATOH1, ATOSB, ATP1A2, ATP1B4, ATP2C1, ATP6V0C, ATP6V1D, ATP6V1H, ATP9B, ATRAID, ATXN7L3, ATXN7L3B, AURKB, B3GALT2, B3GNT5, B4GALNT1, B4GALT7, BABAM1, BAD, BAG1, BATF3, BAZ1A, BAZ2A, BCAN, BCAS1, BCAT2, BCL2L2, BCORL1, BEST1, BGN, BIN1, BLOC1S4, BLOC1S6, BLVRA, BMP2, BOD1L1, BRD3, BRMS1, BRMS1L, BSDC1, BSPRY, BTBD19, BTK, C12orf71, C17orf75, C1GALT1C1, C1QBP, C1QTNF1, C1QTNF3, C1QTNF6, C1QTNF7, C2CD2L, C3AR1, C5AR2, C6orf89, C7, C8B, C9orf40, CA7, CACNG6, CADM3, CALCOCO2, CALHM2, CAMK1G, CAMK2A, CAMK2N1, CAMLG, CAMSAP1, CAMTA1, CANX, CAPN5, CAPN6, CAPN8, CAPS, CARMIL1, CARNS1, CARS1, CASC3, CASP2, CASP3, CASP8, CASP9, CASQ1, CAV1, CBLN2, CBX6, CCDC120, CCDC127, CCDC43, CCDC86, CCDC92, CCDC97, CCDC9B, CCKAR, CCL16, CCL22, CCL3, CCL8, CCN5, CCNDBP1, CCNE2, CCNG1, CCNG2, CCR1, CD151, CD1A, CD1E, CD247, CD2BP2, CD300LG, CD302, CD36, CD40, CD5, CD55, CD79A, CD86, CD8B, CD96, CDA, CDAN1, CDC40, CDC42BPA, CDC42SE1, CDC6, CDCA8, CDH2, CDIPT, CDK18, CDK20, CDK2AP1, CDKN2AIP, CDKN2B, CDKN2D, CDNF, CDS2, CDSN, CDV3, CDX1, CEL, CELA1, CENPH, CENPI, CENPO, CEP120, CEP20, CEP290, CEP97, CERS3, CES2, CFAP97, CFL1, CGN, CHAD, CHCHD4, CHD1, CHD2, CHD3, CHMP3, CHMP6, CHRM4, CHRNA1, CHST10, CHSY1, CHTF8, CHURC1, CIAO1, CIDEC, CILK1, CIPC, CIRBP, CIZ1, CKAP2L, CLCN2, CLCN7, CLDN18, CLDN8, CLEC2L, CLEC4A, CLHC1, CLIC3, CLP1, CLTA, CNDP1, CNDP2, CNGA2, CNN1, CNOT8, CNR2, CNRIP1, COA3, COL11A1, COL15A1, COL27A1, COLEC12, COMMD10, COPS2, COPS7B, COQ9, CORO1C, COX11, COX5A, CPE, CPLX2, CPM, CPNE3, CPNE8, CRCP, CREBL2, CREBZF, CREG1, CREM, CRHBP, CRIPTO, CRISP2, CRISP3, CRP, CRTAM, CRTC2, CRYAA, CRYZ, CSDC2, CSDE1, CSF1R, CSF3, CSPG4, CSRP3, CSTB, CSTF2, CTDSP2, CTNNA1, CTNNB1, CTNND1, CTPS2, CTRC, CUEDC2, CUX2, CWC27, CX3CR1, CXCR2, CXCR3, CYB561A3, CYB5R3, CYP19A1, CYP2C19, CYP2R1, CYP4V2, DAP, DAPK3, DAPP1, DAZAP2, DBNDD1, DBNL, DCAF12, DCAF17, DCLK1, DCP1A, DCT, DCTN4, DCTN6, DDAH1, DDHD1, DDX3X, DDX6, DEDD, DEDD2, DELE1, DENND11, DENND2B, DENND2D, DES, DGAT2L6, DGCR6L, DGKB, DHRS11, DLG3, DLG5, DLX4, DMP1, DMTN, DNAH12, DNAI3, DNAJA3, DNAJC11, DNAJC16, DNAJC18, DNAJC22, DNAJC27, DNASE1L2, DNM1, DOCK9, DOK1, DOLPP1, DPP3, DQX1, DR1, DRC4, DRD1, DRD2, DSN1, DSTYK, DTD1, DTNA, DTWD1, DUSP18, DUSP6, DYNLL2, E2F6, EBP, ECI1, EDN1, EEF1AKMT3, EFNA1, EFNA3, EFNA4, EHD1, EIF2B3, EIF2S3, EIF4A1, EIF4EBP2, EIF4EBP3, EIF4H, EIF5A, ELAPOR1, ELAVL1, ELL, ELMO1, ELOVL4, EMC10, EMCN, EML3, ENDOD1, ENDOU, ENPP4, ENSA, ENTR1, ENY2, EPAS1, EPB41L4A, EPHA4, EPO, ERAP2, ERBB3, ERGIC1, ERI3, ERLIN2, ERP29, ESCO2, ESYT1, EXTL1, EZR, F2R, F2RL3, FAABTP, FADS2, FAF2, FAHD1, FAM117A, FAM117B, FAM162B, FAM167A, FAM181B, FAM3A, FAM3C, FAM53C, FAR2, FBF1, FBLIM1, FBLN5, FBRS, FBXL12, FBXL14, FBXL16, FBXL17, FBXL20, FBXO36, FBXO44, FCGR3A, FCSK, FDFT1, FGA, FGD2, FGF18, FGF2, FGFR2, FGG, FKBP10, FKBP5, FKBP8, FKRP, FLNB, FLOT1, FLRT3, FMNL3, FMO2, FMO4, FMO5, FNDC1, FNDC4, FOLH1, FOXC2, FOXJ1, FOXP1, FRMD4B, FRMD6, FRMD8, FSTL1, FTO, FTSJ1, FXN, FZD1, G6PC3, GAB1, GABPB2, GABRB3, GADL1, GALE, GALM, GALNT12, GALNT16, GALNT17, GALNT2, GALNT6, GANAB, GAP43, GAS7, GATA2, GCAT, GCFC2, GCHFR, GDI1, GDPD2, GGH, GIMAP7, GINS1, GINS4, GJA5, GJC2, GLO1, GMFB, GMFG, GMIP, GNG10, GNG4, GNG7, GNPTG, GNS, GOLGA7, GON4L, GOSR2, GOT1, GOT2, GPALPP1, GPAM, GPATCH1, GPBAR1, GPBP1L1, GPNMB, GPR17, GPR6, GPR68, GPR84, GPRASP2, GPRC5A, GPT2, GRAMD1C, GRB10, GRHL1, GRIA2, GRID1, GSDMA, GSDME, GSKIP, GSPT1, GSTM4, GTF3C2, GUCY2C, GUCY2D, GUCY2F, GYG2, GYPA, GYPB, GZMA, H1-4, H2BC21, HABP2, HACD2, HAO1, HAPLN3, HARS1, HAUS5, HDAC1, HDAC6, HDDC3, HDHD3, HEPACAM, HEPACAM2, HEY2, HEYL, HIBADH, HIF3A, HIPK1, HK2, HLCS, HLTF, HNF1B, HNRNPA3, HNRNPH3, HNRNPL, HOXB9, HPCAL4, HPS4, HRK, HSD17B14, HSP90B1, HSPA1L, HSPA4, HSPB8, HSPBP1, HTR4, HTR5A, HUWE1, IBA57, ID3, IER3, IFIT5, IFT38, IGF2, IGFBP4, IGSF8, IHH, IKBIP, IKBKB, IKBKG, IL11RA, IL1RN, IL2RA, IL2RG, ILDR2, INA, ING2, INKA2, INO80C, INPPL1, INTS10, INTS4, INTS6L, INTS7, INVS, IQCK, IRAG1, IRF1, IRX2, ISG20L2, IST1, ITCH, ITGAD, ITK, ITPKA, IVD, IVL, KANK4, KANSL2, KAT7, KCNC1, KCND1, KCNE4, KCNE5, KCNIP2, KCNJ10, KCNK2, KCTD1, KCTD13, KCTD18, KCTD20, KCTD4, KCTD5, KCTD7, KDM1B, KHDRBS1, KIAA1143, KIF3C, KIF5B, KIFBP, KIT, KLF10, KLF15, KLF4, KLF5, KLHL29, KLRD1, KMT5A, KRT34, KRT5, KRT6A, KRT7, KRT72, KRT74, KRT78, KRT80, KRT82, KRT85, KRTAP4-7, LACTB, LAMP3, LAMTOR2, LARGE1, LAT, LAT2, LDAF1, LDLR, LEF1, LENEP, LENG8, LEP, LEPROT, LETM1, LETMD1, LHPP, LHX9, LIG3, LIG4, LIM2, LIMA1, LIMD2, LIN37, LIX1, LIX1L, LKAAEAR1, LMAN2, LMCD1, LMO2, LOX, LPP, LRP12, LRR1, LRRC10, LRRC3, LRRC71, LTBP3, LTBR, LXN, LY6E, LY75, LY9, LYPLA1, LYPLAL1, LZTR1, LZTS2, LZTS3, MAGI3, MAGIX, MAK, MAK16, MAMSTR, MAP2K3, MAP2K4, MAP3K5, MAP3K8, MAP4K2, MAP6D1, MAPK10, MAPK8, MAPK8IP1, MAPT, MARCHF2, MARCHF3, MARCHF8, MARVELD1, MB, MBD3L1, MBD6, MBLAC2, MBOAT1, MBOAT7, MBP, MC2R, MCHR1, MCM3, MCM8, MDM2, MED9, MEF2A, MEF2B, MEGF10, MEIS2, MEOX1, MEOX2, MEPCE, MERTK, MESD, MET, METAP1, METAP1D, METTL9, MFAP3, MFAP4, MFSD8, MGAT1, MIA3, MID1, MIEF1, MINDY1, MINDY3, MINK1, MIPOL1, MLF2, MLLT3, MLN, MLX, MMP7, MMP9, MMRN1, MOB1A, MOB3A, MOB3B, MOB3C, MOB4, MON1B, MOSPD1, MOSPD2, MPL, MPP7, MPZL1, MRAS, MREG, MRO, MROH1, MRPL34, MRPL4, MRPL52, MRPL54, MRPS14, MRTFB, MSN, MSR1, MSRB2, MTCL1, MTFP1, MTG2, MTHFD2, MTMR3, MTMR7, MUSTN1, MXI1, MYADM, MYBPC1, MYCBP2, MYF5, MYLIP, MYNN, MYO10, MYO1A, MYO5A, MYOD1, MYOG, MYOM1, MYOZ3, N4BP2L1, NAA50, NACC1, NAGLU, NAGPA, NAIF1, NAP1L5, NARS1, NCALD, NCAPD2, NCAPD3, NCBP1, NCDN, NCF2, NCOA5, NCOA7, NDC80, NDE1, NDFIP1, NDRG3, NDST1, NDUFAF1, NEDD9, NEK6, NELFCD, NFKBIE, NFYB, NHERF2, NHERF4, NHP2, NID2, NIPSNAP1, NIPSNAP3A, NKAPL, NKD1, NKX2-2, NKX2-3, NLGN2, NLK, NLRX1, NOC3L, NOD2, NONO, NOP2, NOS3, NPEPPS, NPY, NPY1R, NR0B1, NR1I2, NR2F2, NR5A2, NRIP3, NRM, NRSN2, NSD3, NSDHL, NSG2, NT5C2, NTN4, NUCB1, NUCKS1, NUDT12, NUDT7, NUDT8, NUP43, NXN, OAS2, OCRL, OLFML1, ORC2, ORMDL2, OSBPL7, OSR1, OSTM1, OSTN, OTUD5, OVGP1, OXA1L, OXR1, P2RX1, P2RY13, P4HA1, PAAF1, PABIR1, PABPC1L, PAK1, PAK6, PALM2AKAP2, PAN2, PANK3, PAQR3, PARG, PATL1, PAXBP1, PBX4, PCBP4, PCDH1, PCDH12, PCDH18, PCDHGA2, PCDHGC3, PCED1B, PCGF2, PCGF5, PCNA, PCNX2, PCYT1A, PDCD1, PDCD6, PDCL3, PDE1B, PDE4B, PDE4DIP, PDE8B, PDGFB, PDGFD, PDGFRA, PDK3, PDLIM5, PDZD11, PDZK1, PEA15, PEAR1, PEBP1, PEX11A, PEX12, PEX19, PEX5, PEX6, PFKFB2, PFKFB3, PFN2, PGAM1, PGAM5, PGAP4, PGPEP1, PGRMC1, PGRMC2, PHACTR4, PHAX, PHC2, PHF2, PHF20, PHF23, PHGDH, PHOSPHO1, PHPT1, PI15, PI16, PI4K2B, PIGU, PIK3IP1, PILRA, PIM1, PIM2, PIN1, PIP5K1A, PKD2, PKIA, PKLR, PKN3, PLA2G12B, PLA2G2F, PLA2R1, PLAT, PLAU, PLCG2, PLCL2, PLD3, PLEKHB1, PLEKHB2, PLEKHF2, PLEKHG4, PLEKHM2, PLET1, PLLP, PLN, PLPPR2, PLSCR3, PLSCR4, PLXDC1, PLXDC2, PLXNC1, PNMA2, PNMA8A, PNPLA1, POGK, POLE3, POLR2K, POLR3A, POLR3D, POLR3GL, POMGNT2, PON3, POP5, PPARG, PPBP, PPCDC, PPCS, PPFIA4, PPFIBP2, PPIP5K1, PPP1CC, PPP1R10, PPP1R11, PPP1R16B, PPP1R27, PPP1R3E, PPP2R5A, PPP2R5B, PPP6R3, PPT1, PPT2, PRAF2, PRCP, PRDM1, PRDM8, PRELID1, PRKAA1, PRKAB1, PRKACB, PRKCB, PRKCG, PRKDC, PRKN, PRKRA, PRKRIP1, PRMT6, PRND, PRPF38A, PRPF38B, PRPF40B, PRPH2, PRPS1, PRR12, PRR3, PRR5L, PRRT1, PRSS53, PRUNE1, PRUNE2, PSEN1, PSEN2, PSMC1, PSMC3IP, PSMD10, PSMD4, PSMD5, PSMF1, PSMG2, PSRC1, PTAFR, PTCD3, PTGIS, PTN, PTPN9, PTPRK, PTPRN, PTPRZ1, PTTG1IP, PUM1, PUS7L, QSOX1, RAB12, RAB15, RAB1B, RAB26, RAB29, RAB33B, RAB37, RAB3C, RAB3GAP2, RAB5B, RAB6A, RAB6B, RAB7B, RAB8B, RABEP2, RABGAP1, RABL2B, RAD1, RAD51, RAD51D, RAD9A, RALB, RALGAPA1, RALGAPB, RAMP3, RANBP10, RAP2B, RASEF, RASGEF1B, RASSF5, RB1, RB1CC1, RBBP7, RBFOX3, RBL1, RBM19, RBM22, RBM23, RBM28, RBM43, RBP1, RCSD1, RDH12, RDH13, RDH14, RDX, REEP1, REEP3, RELCH, RETSAT, RFFL, RFTN2, RFX4, RGS19, RGS8, RHOC, RHOF, RHOJ, RHOT1, RIBC1, RIC3, RIN1, RIOK3, RIT1, RLBP1, RLIM, RMND1, RNASE4, RNF135, RNF14, RNF166, RNF175, RNF185, RNF19A, RNF207, RNF217, RNF44, RNFT1, ROGDI, RP2, RPA1, RPAP2, RPAP3, RPH3A, RPL22L1, RPP14, RPRD1B, RPS27, RPUSD1, RRAD, RRN3, RRS1, RSPRY1, RTN2, RTN4, RUMY1, RUSC2, RWDD2B, RXRB, S1PR5, SACM1L, SAP18, SARM1, SASH3, SCAMP5, SCARA5, SCARB1, SCARB2, SCFD2, SCG2, SCN4B, SCO1, SCP2, SCRN1, SDC3, SEC61B, SECTM1, SEH1L, SELE, SELENON, SELENOT, SEMA4G, SENP3, SEPTIN1, SEPTIN3, SERBP1, SERPINA10, SERPINE1, SERPINH1, SESN1, SETMAR, SF1, SF3A3, SF3B2, SF3B3, SF3B4, SFN, SFRP2, SFSWAP, SFT2D2, SFXN3, SGCD, SGK3, SGPL1, SGSH, SH2B3, SH2D2A, SH2D6, SH3BGRL, SH3GL1, SH3GL2, SHF, SHLD2, SHMT1, SHPK, SHROOM1, SHTN1, SIDT2, SIK2, SIRPA, SIRT2, SIRT7, SIT1, SIX3, SIX6, SKA2, SKA3, SKI, SKIL, SKP1, SLA2, SLAMF1, SLC10A1, SLC11A2, SLC12A5, SLC13A3, SLC16A2, SLC17A6, SLC17A7, SLC17A9, SLC1A3, SLC1A4, SLC22A5, SLC25A11, SLC25A12, SLC25A13, SLC25A14, SLC25A19, SLC25A25, SLC25A34, SLC25A38, SLC25A41, SLC28A1, SLC28A3, SLC2A1, SLC2A12, SLC2A2, SLC2A3, SLC31A1, SLC35A3, SLC35A5, SLC37A2, SLC38A10, SLC38A2, SLC38A3, SLC38A4, SLC38A7, SLC39A1, SLC39A14, SLC39A3, SLC39A9, SLC46A2, SLC48A1, SLC4A11, SLC66A3, SLC6A12, SLC6A20, SLC6A4, SLC6A7, SLC6A9, SLC75A1, SLC7A14, SLC7A6, SLC9A1, SLC9A6, SLCO1A2, SLCO2B1, SLTM, SMAD2, SMAD5, SMAGP, SMAP2, SMCP, SMPD4, SMYD1, SNAI1, SNAP91, SNAPIN, SNN, SNX12, SNX17, SOBP, SOCS2, SORBS2, SORBS3, SOSTDC1, SP140L, SP7, SPAG9, SPAST, SPATA20, SPATA7, SPATS2, SPEF1, SPINT1, SPN, SPOCK2, SPRYD4, SPSB4, SPTBN2, SPTLC1, SQSTM1, SRD5A1, SRSF1, SRSF10, SRSF2, SRSF5, SRSF6, SRXN1, SS18L1, SSB, SSR1, ST7L, ST8SIA6, STAC3, STAMBP, STAP1, STARD7, STAT2, STAT3, STC1, STIM1, STIP1, STK35, STK38, STMN1, STMN2, STN1, STX10, STX12, STX1A, STX5, STXBP5L, STYK1, SUCLA2, SUPT4H1, SURF2, SUSD4, SV2B, SVIL, SYNC, SYNDIG1L, SYNE1, SYNJ2BP, SYT11, SYT13, TADA2A, TAF8, TAL1, TBC1D10C, TBC1D14, TBC1D20, TBCC, TBCE, TBX21, TBXA2R, TCAF1, TCF12, TCF23, TCF3, TCF7, TCF7L2, TCHP, TCL1A, TCL1B, TCP11L2, TCTA, TERF2IP, TEX261, TFDP2, TFG, TGFB3, TGFBR2, TGIF1, TGM2, THAP10, THAP8, THBD, THBS1, THOC7, THRA, THY1, TICRR, TIFA, TIMM23, TIPE1, TIPE2, TJAP1, TM6SF1, TM7SF2, TM9SF3, TMBIM1, TMBIM6, TMCO5A, TMED5, TMED7, TMEM101, TMEM106B, TMEM115, TMEM119, TMEM125, TMEM138, TMEM139, TMEM140, TMEM143, TMEM144, TMEM14A, TMEM161A, TMEM167B, TMEM168, TMEM176B, TMEM178A, TMEM184B, TMEM198, TMEM213, TMEM215, TMEM216, TMEM223, TMEM229B, TMEM231, TMEM25, TMEM260, TMEM41B, TMEM43, TMEM50B, TMEM51, TMEM52, TMEM87A, TMIGD2, TMPRSS13, TMPRSS4, TMT1A, TMX1, TMX2, TNFAIP8, TNFRSF1A, TNFSF13, TNK1, TNPO1, TNRC6A, TNS4, TOB2, TOE1, TOLLIP, TOP3A, TOR3A, TOX, TPM1, TPM3, TRAF3IP3, TRAF4, TRAF5, TRAIP, TRANK1, TRAPPC4, TREM1, TRIB1, TRIM3, TRIM31, TRMT13, TRMT1L, TRPC4, TRPS1, TSEN34, TSLIG1, TSNAX, TSPAN11, TSPAN13, TSPAN5, TSPYL1, TSPYL2, TTC19, TTC22, TTC3, TTC32, TTLL11, TTLL3, TTPAL, TUBB4A, TUFT1, TULP3, TWSG1, TYK2, TYRO3, UBA7, UBD, UBE2D2, UBE2G1, UBE2N, UBE2Z, UBE3A, UBE3C, UBN2, UBR3, UBR7, UBXN2A, UCHL5, UFD1, UGT1A1, UHRF1, UNC119, UPP2, UQCRC2, URGCP, USH2A, USP12, USP22, USP46, USP48, UTP15, UTP23, UTP6, VAMP1, VASH1, VAT1, VCAM1, VCL, VEZF1, VKORC1, VPS13C, VPS13D, VPS26B, VPS4A, VSNL1, VSTM2L, VWA1, WARS1, WASF2, WASL, WDFY4, WDR1, WDR25, WEE1, WHAMM, WIPF2, WIPF3, XPO1, YBX3, YEATS2, YES1, YIPF3, YIPF5, YIPF6, YJU2B, YTHDF1, YWHAB, YWHAG, YWHAQ, ZACN, ZAP70, ZBTB21, ZBTB43, ZBTB7B, ZC3HAV1, ZC4H2, ZDHHC19, ZFAND3, ZFP64, ZFTRAF1, ZIC2, ZMAT2, ZMAT4, ZMYM3, ZMYM4, ZMYND11, ZNF148, ZNF177, ZNF200, ZNF226, ZNF286A, ZNF292, ZNF3, ZNF304, ZNF341, ZNF362, ZNF384, ZNF385A, ZNF391, ZNF395, ZNF410, ZNF451, ZNF483, ZNF500, ZNF502, ZNF527, ZNF668, ZNF688, ZNF740, ZNF75A, ZNF76, ZNRF2, ZPBP2, ZSWIM7
